Paper: PMC9192310
Gene lists read by software from the paper's tables and supplementary files (Rummagene). Names were converted to human gene symbols, whatever the organism studied; row order is not kept.

Column: JIR2022-7623654.nxml--Unnamed_3
Caption: (HAKAI), and WT1-Associated Protein (WTAP) (Table 4), and eraser like FTO Alpha-Ketoglutarate-Dependent Dioxygenase (FTO) (**Table 5**)  The differential expression, differential translation efficiency, or differential methylation genes upon perturbation of WERsWER nameVIRMAHAKAIMETTL3WTAPFTOZC3H13
Genes (6): WTAP, CBLL1, FTO, ZC3H13, VIRMA, METTL3
